Paper: PMC5915060
Source: Rummagene, which extracts columns of genes from supplementary tables. Genes are given as human symbols even where the study used another organism, and not in the table's order.

Column: oncotarget-09-18099-s004.docx-0-ERBB4; oncotarget-09-18099-s004.docx-1-ERBB4; oncotarget-09-18099-s004.docx-2-GPC3; oncotarget-09-18099-s003.docx-0-TRAF7; oncotarget-09-18099-s003.docx-1-PAX3; and 1 more
Caption: of AIIB2, Cetuximab or AIIB2/Cetuximab-treated non-responders FaDu and SAS upon esiRNA-mediated silencing of these 2**4**
Genes (24): NOTCH1 P2RY8 PAX3 KRAS EP300 ERBB3 CASP8 RB1 ARID1B MTOR ERBB4 POLQ TRAF7 KEAP1 LAMA1 FANCD2 GPC3 ARHGEF12 RHOA ADGRV1 RAF1 KNL1 ETV1 MSH2
